Paper: PMC7417407
Source: Rummagene, which extracts columns of genes from supplementary tables. Genes are given as human symbols even where the study used another organism, and not in the table's order.

Column: 414_2020_Article_2311.nxml--Sample
Caption: The study and the control groups are shown in Tables 1 and **2**  Age, sex, PMI, and cause of death of the control groupK1K2K3K4K5K6K7
Genes (5): KRT1 KRT3 KRT4 KRT5 KRT7
